Paper: PMC11769384
Gene lists read by software from the paper's tables and supplementary files (Rummagene). Names were converted to human gene symbols, whatever the organism studied; row order is not kept.

Column: pharmaceuticals-18-00031.nxml-Table_1-Run
Genes (10): ATP5PF F10 F11 F12 F2 F3 F5 F7 F8 F9
